Paper: PMC11100762
Source: Rummagene, which extracts columns of genes from supplementary tables. Genes are given as human symbols even where the study used another organism, and not in the table's order.

Column: media-2.xlsx-Log2_fold_and_adj_P-Gene_Symbol
Genes (139): ABCC3 ABCG1 ABHD2 ACBD6 ACD AHDC1 AMFR AMIGO2 APP ASF1B ASNS B4GALT1 B4GALT5 BMP7 BMPR1A CCND1 CDC123 CDK4 CDKN1B CELSR2 CGREF1 COL18A1 COL5A1 CUEDC2 CXXC5 DAPK2 DCDC2 DDR1 EIF4A2 ELF3 ESR1 FADS1 FDFT1 FKBP8 FOXP4 FREM2 FZD7 GATA3 GFRA1 GPBP1 GPRIN1 GRN GRPEL2 HMGCR HNRNPH3 IFIH1 IFIT1 IFIT3 IFRD1 IGSF3 ILRUN ITGB5 ITM2B JARID2 KBTBD7 KLHL36 KRT81 KRT86 LAMB2 LAMC1 LIPA LRP10 LRRC58 LYAR MAGED1 MAGED2 MEST MLF2 MPZL1 MRFAP1 NES NOTCH3 NPY1R NR2F2 NRCAM NRIP1 NUF2 OAS1 OASL PAIP2 PCDHB11 PDCD4 PDCL PLD3 PLXDC2 PMEPA1 PNMA1 PSAT1 PTGFRN R3HDM4 RHOD RHPN2 RIGI RIOK3 RNF223 S100A9 SAMD9 SCAI SCD SCUBE2 SDC1 SDF4 SEMA3C SENP6 SERPINA3 SEZ6L2 SIL1 SLC29A1 SLC39A6 SLC52A2 SLC7A5 SPDL1 SPINT2 SPTSSB SQLE ST14 ST8SIA4 STMN3 SULF2 TBC1D9 TGFB1 TNFRSF12A TNIK TPBG TPX2 TRIM25 TRIM44 TRPC4 TXNDC16 TYMS UBE2T UBL3 ULK1 XRCC3 ZBED6 ZFAND5 ZFAND6 ZNRF2 ZWINT

Column: media-2.xlsx-Sheet2-Gene_Symbol
Genes (492): ABCA3 ABCC5 ABHD2 ACBD6 ACD ADAM10 ADAM17 ADD3 AGRN AHDC1 AKT2 ALCAM ALDOA ALKBH5 AMFR AMIGO2 ANKRD50 ANKS3 ANLN ANTKMT APBA3 APLP2 APOBEC3B APP ARL2BP ARMCX3 ASF1B ATAD2 ATRAID ATXN7L3B AURKB B3GALNT1 B3GNT2 BAHD1 BAZ1A BCAR3 BCKDK BCL7C BICD2 BMP7 BMPR1A BOD1 BRPF3 C6orf89 C9orf40 CAMKK2 CBX1 CBX4 CCND1 CCND3 CCNK CDC123 CDC25B CDC25C CDC42SE1 CDC50B CDK1 CDK12 CDK2 CDK4 CDKN1B CDKN3 CELSR1 CELSR2 CENPF CENPH CENPK CENPT CEP104 CEP55 CERCAM CETN3 CGREF1 CHAF1B CHD8 CHEK1 CHMP4C CHPF CHST14 CHTF8 CIT CKS1B CLDN3 CLSPN CLU CMIP COA5 COL12A1 COL18A1 COL5A1 CREBBP CREBZF CRIPT CSNK1G3 CSRP1 CTSA CUEDC2 CUL7 CXXC5 CYP1B1 DCAF16 DCDC2 DDR1 DDX6 DEGS1 DHX32 DLG5 DLGAP5 DNAJB6 DNAJC14 DNAJC15 DPY30 DROSHA DYM E2F1 E2F6 EAF1 ECE1 ECT2 EIF2AK1 EP300 EPHB4 ESCO1 ESR1 ESRRA FADS1 FAM168A FAM89B FANCA FANCI FAU FBH1 FBXL16 FBXL20 FBXO11 FBXW8 FDFT1 FIGNL1 FKBP8 FLCN FLYWCH1 FOXP4 FOXRED2 FREM2 FUNDC1 FZD6 FZD7 GATA3 GBA1 GFRA1 GIGYF1 GINS1 GINS2 GINS3 GLA GNAI1 GNAQ GNB1 GPBP1 GPC4 GPC6 GPRIN1 GPSM2 GRB2 GRHL2 GRK6 GRN GSK3B GSTM4 HAUS1 HAUS4 HCK HECTD1 HELLS HENMT1 HERPUD2 HIGD2A HLTF HMGCR HMGCS1 HNRNPD HNRNPH3 HYOU1 IGF1R IGSF3 ILRUN IPO8 IQGAP3 IRX5 ITGAV ITGB5 ITM2B IVNS1ABP JAK1 JARID2 JOSD2 JUND KANK2 KBTBD7 KCTD3 KDM2B KDM5C KIF1B KIF23 KIF4A KLHL36 LAMB2 LAMC1 LGALS3BP LGMN LIG1 LIPA LMX1B LRP10 LRRC42 LRRC58 LSM14B LYAR LYPD3 LZTS2 MAD2L1 MAGED1 MAGED2 MAP3K11 MAP3K6 MBTD1 MCMBP MED13 MEST MEX3C MGAT5 MID1IP1 MIS18BP1 MKI67 MLF2 MLPH MMADHC MNX1 MORC2 MORF4L1 MORF4L2 MPZL1 MRFAP1 MSMO1 MTCL2 MTDH NAB2 NACC1 NARF NDC80 NDST2 NECAB1 NEO1 NES NEU1 NOMO2 NOMO3 NOTCH2 NOTCH3 NOVA2 NPY1R NR1H2 NR2F2 NRCAM NRIP1 NUF2 OCIAD2 OGT ORC1 ORMDL3 PAF1 PAIP2 PARD3 PATZ1 PBK PBXIP1 PCDHB11 PCDHGA2 PCMTD1 PDCD4 PDCL PDK3 PEAK1 PHF20L1 PHF8 PHYH PIK3R2 PKMYT1 PKP1 PLD3 PLEKHG2 PLXDC2 PLXNA1 PMEPA1 PNKD PNMA1 PNMA2 POLA2 POT1 PPHLN1 PPP1CC PPP2R1B PREPL PRIM1 PRIM2 PRKAR1A PRORP PROSER1 PRSS8 PSME3 PSRC1 PTGFRN PTP4A2 PTPRF PTPRG PTTG1IP QKI RAD18 RAF1 RAI1 RB1 RBBP7 RBL1 RBM23 RCCD1 REEP4 RFC2 RFC5 RHOB RNF167 RNF168 RNF20 RNF5 RPS27L RRBP1 RTN2 RXRA SAMD1 SAPCD2 SBNO1 SCAI SCAND1 SCD SCD5 SCUBE2 SDC1 SDF4 SECISBP2L SEMA3C SEMA4C SENP6 SERF2 SERPINA3 SET SEZ6L2 SFMBT1 SFT2D2 SGK3 SH3BP5L SHKBP1 SIL1 SIPA1L2 SKA2 SLC19A1 SLC1A5 SLC25A29 SLC25A30 SLC29A1 SLC2A1 SLC39A6 SLC39A8 SLC44A1 SLC52A2 SLC5A3 SLC5A6 SLC6A6 SMC2 SMYD3 SNX17 SPAG5 SPC25 SPDL1 SPG21 SPIN1 SPINT2 SPPL2A SPTLC2 SPTSSB SQLE SREBF1 SSBP3 SSBP4 ST14 ST8SIA4 STARD7 STC2 STK25 STXBP4 SULF2 SUMO1 SUN2 SYT1 SYTL2 SYTL4 TAB2 TADA3 TAF7 TAOK2 TASOR TBC1D9 TCEAL4 TCF3 TEAD1 TELO2 TFAP4 TGFB1 TGFB2 THAP11 TIMELESS TIMMDC1 TIPIN TK1 TLE1 TMEM109 TMEM132A TMEM14B TMEM184C TMEM187 TMEM33 TMEM59 TMEM64 TMUB2 TONSL TOPBP1 TOR1AIP2 TPBG TPX2 TRAPPC6A TRIM25 TRIM26 TRIM37 TRIM44 TRIP12 TRMT2B TRPC4 TSC22D1 TSPAN3 TSPAN6 TUBGCP4 TXNDC16 TYMS TYSND1 UBE2E1 UBE2T UBE4B UBL3 UBL5 UBL7 UCK2 UHRF1 ULK1 USP1 VANGL1 WAC WBP2 WDTC1 WNK2 XPR1 XRCC3 YME1L1 YY1 ZBED6 ZBTB4 ZDHHC5 ZER1 ZFAND5 ZFAND6 ZFPM1 ZGPAT ZHX3 ZMIZ2 ZNF148 ZNF260 ZNF362 ZNF428 ZNF490 ZNF580 ZNF609 ZNF706 ZNF740 ZNRF2 ZWINT
